Gene lists read by software from the paper's tables and supplementary files (Rummagene). Names were converted to human gene symbols, whatever the organism studied; row order is not kept.

Genes (611): AARS1 ABCA1 ABCA12 ABCG2 ABHD17C ABLIM3 ACADVL ACSL1 ACTMAP ADAMTS19 ADAMTS9 ADCY1 ADGRF4 ADGRL2 ADNP ADRA2C AFAP1L2 AFF1 AGR3 AK4 AKR1C3 ALCAM AMZ1 ANKRD11 ANKRD18A ANKRD34B ANLN ANP32B ANXA1 ANXA2 APOD AQP3 ARFGEF3 ARHGAP11B ARHGAP35 ARHGAP36 ARID1A ARID2 ARID5B ARL13B ARL4A ARMCX1 ARMCX2 ASCL1 ASNS ATAD2 ATF4 ATF7IP ATIC ATOSA ATP2B1 ATP2B4 ATP2C2 ATP7A ATP8B1 ATP8B2 ATXN1 ATXN2L B3GALNT1 B4GALT5 BAK1 BASP1 BCAS1 BLTP3A BMF BMP5 BNIP3 BNIP3L BRAF BRIP1 C21orf58 C3 CA11 CA2 CACNA1H CALCR CALHM2 CALM1 CALR CAPG CAPN13 CARS1 CAST CAV1 CAV2 CBS CBX4 CBX5 CC2D2A CCDC117 CCDC14 CCDC170 CCDC83 CCN5 CD109 CD47 CD59 CD9 CDC14A CDC42 CDH1 CDH18 CDH26 CDIPT CDKN1A CDKN1B CDKN2B CDT1 CEBPG CELSR1 CELSR2 CEP15 CERCAM CGN CHAC1 CHD7 CHEK2 CHMP2B CIT CLIC1 CLIC3 CLIC4 CLU COBL COL12A1 COL21A1 COL4A5 COL5A1 COL7A1 COPS2 COX6C CPAMD8 CPNE2 CPT1A CRABP2 CRACR2A CREB3L4 CSTB CTSD CTSH CTSL CUX1 CXCL12 CYB561 CYP24A1 CYP26B1 DBI DBN1 DCDC2 DCPH1 DDIT4 DDR1 DEF8 DGKH DHCR7 DHRS2 DHX32 DIAPH2 DIDO1 DKK1 DLG5 DMAC2L DNAJA1 DNMT1 DNPEP DPYD DRAP1 DSG2 DTNA DUSP16 DYNLL1 DYNLL2 DYNLT3 EEIG2 EFEMP1 EFNA1 EHMT1 EIF4EBP1 EIF5 ELAPOR1 ELF1 ELOVL1 ELP2 ELP3 ENC1 ENO1 EP400 EPHA4 EPHB4 EPRS1 ERBB4 ERGIC1 ERRFI1 ESR1 ETNK2 EVL EZH2 FADS1 FADS3 FBLN2 FBXO44 FGFR3 FLNB FLRT3 FMN1 FOS FOSL2 FOXA1 FRK FZD7 G6PD GALNT6 GATA2 GATA3 GBP2 GDF15 GFRA1 GLCCI1 GLUD1 GLUL GNA14 GNAI2 GPCPD1 GPRC5A GPT2 GREB1 GRHL2 GRPEL2 H2AC21 H2BC15 H2BC3 H3C14 H3C8 H4C14 HACL2 HECTD4 HERC6 HEY2 HK2 HMG20B HMGCLL1 HOMER3 HPS1 HSP90AB1 HSPB8 IARS1 ID2 ID3 IDH1 IER3 IFI6 IFITM10 IGF1R IGFBP2 IGFBP3 IGSF1 IGSF3 INHBA INPP4B INSIG1 IRS1 ISOC1 ITGB6 ITGB8 ITPR3 JDP2 KAT6B KCNN4 KCTD3 KHDC4 KIAA1549 KIF20A KIF21A KLF13 KLF4 KLF9 KLHL4 KLK6 KMT2E KNTC1 KPNA2 KRT13 KRT18 KRT19 KRT8 KRT80 KRT83 KTN1 KYNU L1CAM LAD1 LAMB3 LAMC2 LARGE1 LARP4B LCOR LDHA LDLR LHFPL2 LIMA1 LIN7A LIPA LMBR1 LONP1 LOXL1 LPCAT1 LPIN1 LRIG1 LRPPRC LRRFIP2 LSS LY6E LYPD1 LYPD3 MACF1 MAGI1 MAL2 MAP2 MAP3K1 MAPK15 MARCKSL1 MBOAT1 MDM2 MDM4 MGP MICALL2 MLLT3 MLPH MMP16 MOB3C MPHOSPH9 MPPED2 MPZL2 MSI2 MSMO1 MSX2 MT-ND4 MT-ND6 MTCL2 MTHFD2 MTMR11 MVK MYB MYBL1 MYO1B N4BP3 NABP1 NBPF1 NBPF10 NBPF8 NBPF9 NCOR1 NDRG1 NEBL NEDD9 NEMP1 NFIC NIBAN2 NMD3 NPDC1 NPR1 NPY1R NR2F2 NRCAM NRIP1 NRP1 NSD2 NSMF NT5C2 NT5E NUP210 NUP43 NXNL2 OGT OLFM1 ORAI2 PACS1 PAPSS2 PARP14 PBX3 PCDH9 PCDHGB4 PCK2 PCLO PDE5A PDE8A PDS5B PERP PGM2L1 PGR PHACTR2 PHLDA1 PHLDB2 PIK3CB PINK1 PKIB PKM PKMYT1 PKP1 PLCB4 PLCXD3 PLEKHA2 PLXND1 PMEPA1 POC1B PODXL POLE POLQ POTEI PPDPF PPFIA4 PPP1R3B PREX1 PRICKLE2 PRIM1 PRKCE PRLR PRNP PRPF3 PRSS23 PTGR1 PTMS PTP4A1 PTPRK PYCR1 PYGL PYROXD2 QPRT QSER1 RAB15 RAB29 RAB30 RABEP1 RALB RALGDS RASGRP1 RAVER1 RBBP8 RBM38 RBMS1 RBPMS RGL2 RGS22 RHOB RHOBTB1 RHOBTB3 RHOD RHPN2 RIMS4 RLN2 RMND1 RND3 RNF223 RREB1 RTF2 S100A10 S100A11 S100A6 S100A8 S100A9 S1PR3 SAP30 SAT1 SCARA3 SCCPDH SCD SCUBE2 SEC16A SELENOP SEMA3B SEMA3F SEMA4C SFN SFXN2 SGK1 SGK3 SH3GLB2 SHANK2 SHISA2 SHMT2 SIPA1L1 SKA2 SKIC8 SLC16A1 SLC1A2 SLC1A4 SLC1A5 SLC25A1 SLC35C1 SLC35E2B SLC38A1 SLC39A6 SLC3A2 SLC52A2 SLC5A6 SLC6A14 SLC6A9 SLC7A1 SLC7A2 SLITRK6 SMARCA2 SMC4 SMIM14 SMU1 SNRNP200 SNX24 SNX5 SORL1 SP1 SPDEF SPTBN2 SPTSSA SQSTM1 SREBF1 SRI SRPK2 ST8SIA6 STARD4 STC2 STX16 SUCO SULF1 SULF2 SVIL SYCP2 SYNE2 SYT12 SYTL2 SYTL4 SYTL5 TAGLN2 TAP1 TARS1 TBC1D16 TBC1D9 TBL1X TENT2 TENT5A TFAP2A TFAP2C TFF3 TGFB2 TGFBR2 THSD4 TIFA TIMELESS TKT TMCC1 TMED8 TMEM132A TMEM268 TMEM43 TMEM94 TMPO TMPRSS13 TMSB10 TMTC1 TNFAIP2 TNFRSF11B TNFRSF12A TNFRSF21 TNFSF10 TNRC18 TOB1 TOM1L1 TPBG TPD52L1 TPI1 TRAK1 TRIB2 TRIB3 TRIM16 TRIM2 TSC22D3 TSKU TSPAN13 TTC14 TTC39B TTC6 TUBA1A TUBB3 TUBB6 TUBE1 UBQLN4 UGDH ULBP1 UNC93B1 VASH1 VEGFA WARS1 WNT2B XBP1 XPOT YARS1 ZC3HAV1 ZDHHC3 ZFP36L2 ZG16B ZGRF1 ZNF185 ZNF217 ZNF66 ZNF682 ZNF703 ZNF704 ZNF736 ZNF85 ZNRF1 ZNRF3 ZRANB2 ZZEF1
Column: aav5590_Table_S4.xlsx-Diff_Exp_EPZ_3d-Table_S4A_Differentially_expressed_transcripts_in_MCF7_cells_following_EPZ_treatment_3_days
Caption: http://advances.sciencemag.org/cgi/content/full/5/2/eaav5590/DC1

Genes (1916): A4GALT AARS1 ABCA1 ABCA2 ABCA3 ABCB4 ABCC2 ABCC3 ABCE1 ABHD17C ABHD18 ABLIM1 ABLIM3 ACE2 ACHE ACKR3 ACTB ACTG2 ADA ADAM10 ADAM15 ADAM19 ADAMTS19 ADAMTS9 ADAT2 ADCY1 ADCY5 ADCY6 ADCY7 ADCY9 ADGRA2 ADGRB2 ADGRF4 ADGRG1 ADGRG6 ADGRL1 ADGRL2 ADH5 ADI1 ADIPOR2 ADISSP ADORA2B ADRA2C AEN AFAP1L2 AFF1 AGPAT2 AGR2 AGR3 AGRN AHRR AIP AK4 AKAP1 AKAP10 AKAP5 AKAP9 AKR1B10 AKR1C1 AKR1C2 AKR1C3 ALCAM ALDH1A3 ALDH3B1 ALDH4A1 ALDH6A1 ALDOA ALG13 ALMS1 ALS2CL AMD1 AMFR AMIGO2 AMMECR1 AMOTL2 AMPD2 ANK3 ANKH ANKRD13B ANKRD26 ANKRD34B ANKRD52 ANKZF1 ANLN ANO10 ANO7 ANP32E ANXA1 ANXA5 ANXA6 AOPEP AP3B1 APCDD1 APLP2 APOD APOE APOLD1 AQP3 AQR ARC ARFGEF1 ARHGAP21 ARHGDIA ARHGDIG ARHGEF10L ARHGEF25 ARHGEF28 ARID2 ARID4A ARID4B ARID5B ARL13B ARL4A ARL4C ARMC9 ARMCX2 ARNT2 ARPC1B ARRB1 ARRDC1 ARRDC3 ARRDC4 ARSD ART4 ASAH2B ASAP2 ASCC3 ASCL1 ASNS ASPNAT ASRGL1 ASS1 ATAD2B ATF3 ATF4 ATIC ATM ATP11B ATP1B1 ATP2B1 ATP2B4 ATP2C2 ATP6V1A ATP6V1G1 ATP6V1H ATP8A1 ATP8B1 ATP8B2 ATRX ATXN1 AURKA AZIN1 B3GALNT1 B4GALNT1 B4GALNT4 B4GALT1 B4GALT2 B4GALT5 BACE1 BACE2 BAG1 BAIAP2L1 BAIAP3 BAMBI BAZ2B BBS9 BCAM BCAP29 BCAR1 BCL2L1 BCL2L11 BCL9L BCS1L BDKRB2 BECN1 BEND7 BHLHE40 BICD2 BIRC3 BIRC5 BIRC6 BLTP3B BLVRA BMERB1 BMF BMP7 BMPR1B BMPR2 BOD1 BOP1 BRCA2 BRD8 BRI3 BRINP2 BRINP3 BTG1 BTG2 BUB1 C11orf24 C14orf132 C17orf58 C1GALT1 C1orf21 C1orf226 C1orf74 C2CD2 C3 C3orf70 C6orf141 C9orf152 CA11 CA12 CA2 CA5B CA8 CACNB3 CADPS2 CALCOCO1 CALM1 CAMK1D CAMKK1 CAMSAP3 CAMTA1 CAND1 CAP2 CAPN9 CAPS CAPS2 CAPZB CARD8 CARM1 CARNS1 CARS1 CASKIN1 CASKIN2 CAV1 CAV2 CBARP CBFA2T3 CBS CBX2 CCDC117 CCDC125 CCDC14 CCDC146 CCDC170 CCDC50 CCDC83 CCDC85B CCDC85C CCDC86 CCL28 CCN5 CCNA2 CCNE1 CCNF CCNG1 CCNI CCNL1 CCNL2 CCNYL1 CCR3 CD109 CD164 CD22 CD276 CD36 CD47 CD81 CD9 CDC14A CDC20 CDC25B CDC42EP1 CDC42EP3 CDC42SE2 CDC6 CDCA2 CDCA3 CDCA7 CDH1 CDH24 CDH26 CDK1 CDK14 CDK16 CDK2 CDKN1A CDKN1B CDKN2B CDR2L CDV3 CEBPB CECR2 CELSR1 CENPA CENPE CENPF CEP120 CEP126 CEP15 CEP170 CEP55 CERCAM CERK CERS2 CERS6 CERT1 CFAP92 CFB CGA CGGBP1 CGN CGREF1 CHAC1 CHCHD10 CHD5 CHD6 CHEK2 CHST15 CHSY1 CHTOP CKAP4 CLASP2 CLCF1 CLEC3A CLGN CLIC4 CLIC6 CLIP4 CLSPN CLU CLUH CMBL CNIH2 CNKSR3 CNN2 CNNM1 CNOT8 COA1 COBL COL12A1 COL18A1 COL1A1 COL21A1 COL3A1 COL4A5 COL4A6 COL5A1 COLGALT1 COMMD7 COMTD1 COPB1 COPB2 COPG1 COPS2 CORO1A CORO1B COX6C COXFA4L3 CPD CPLANE1 CPNE2 CPNE3 CPNE7 CRABP2 CRACR2A CREB3L4 CREBL2 CREBZF CREG1 CRIM1 CRISPLD2 CRNKL1 CRY2 CSE1L CSF1 CSMD3 CSPG5 CSRNP1 CSRP2 CTNNAL1 CTNND1 CTNND2 CTPS1 CTSB CTSD CTSH CTSL CTSZ CXADR CXCL12 CXCR4 CXXC4 CYB561 CYBA CYFIP1 CYP1A1 CYP24A1 CYP26B1 CYP2J2 CYTH3 DAAM1 DAB2IP DBN1 DBNDD1 DCAF11 DCAF8 DCBLD2 DCDC2 DCLRE1B DCP2 DCPH1 DCTN4 DDIT3 DDIT4 DDR1 DDX17 DDX21 DDX23 DDX39A DDX39B DECR1 DELE1 DENND2C DENND4C DEPTOR DFFA DGKE DGKH DHPS DHRS2 DHRS3 DIP2B DIP2C DIPK1A DIRAS1 DIRAS2 DKC1 DLG2 DLG3 DLG5 DLGAP5 DLL1 DLX2 DMPK DMXL1 DNAAF1 DNAJA1 DNAJA4 DNAJB1 DNAJC22 DNASE1L2 DNM3 DNMT3B DNPEP DOCK11 DOCK7 DOK1 DPY19L1 DPY19L3 DRAM1 DRAP1 DRD1 DSG2 DSP DST DTNA DTWD1 DTWD2 DTX4 DUSP1 DUSP10 DUSP16 DUSP2 DUSP5 DUSP7 DUSP8 DUSP9 DYNLL2 DYRK2 E2F2 E2F6 EBAG9 EBNA1BP2 ECE1 ECHDC1 ECHDC2 EDA2R EEIG1 EEIG2 EFCAB13 EFEMP1 EFHC1 EFNA1 EFNA5 EGFL7 EGFR EGLN3 EGR1 EHD1 EHD4 EIF2A EIF4A3 EIF4B EIF5 EIF5A ELAPOR1 ELF1 ELF3 ELFN1 ELOVL2 ELOVL5 ELOVL7 ELP2 ELP3 EMC2 EML1 ENC1 ENO2 ENPEP ENPP1 ENTPD8 EOLA2 EPAS1 EPB41L2 EPB41L4B EPHA2 EPHA4 EPHA7 EPHB2 EPM2AIP1 EPOP EPPK1 EPRS1 EPS15 EPS8L1 ERBB3 ERBB4 ERFE ERGIC1 ERLEC1 ERRFI1 ESPL1 ESPN ESR1 ETNK2 ETS2 EVL EXO1 EXOC1 EYA2 EYA3 F12 FAAH2 FABP5 FADS1 FADS3 FAM111A FAM111B FAM120AOS FAM120B FAM156A FAM171A1 FAM184A FAM234B FAM8A1 FAR1 FASN FAXDC2 FBN2 FBP1 FBXL17 FBXL19 FBXO32 FBXO5 FCHO2 FECH FEN1 FERMT1 FGD3 FGFR1OP2 FHDC1 FHL1 FHL2 FIGN FIGNL1 FIRRM FJX1 FLII FLNA FLNB FLRT3 FMN1 FMNL3 FN1 FNDC3A FNDC3B FOS FOSB FOSL2 FOXA1 FOXC1 FOXI1 FOXK1 FOXO6 FRAT2 FREM2 FRK FRYL FSCN1 FSD1 FSTL3 FSTL4 FTH1 FURIN FYN FZD4 FZD6 FZD7 G6PD GAA GABARAPL1 GABPB1 GABRP GADD45A GAL GALC GALE GALK1 GALNT10 GALNT14 GALNT5 GALNT6 GANAB GART GASK1B GATA2 GATAD2A GBP1 GBP2 GCC2 GCLM GDF15 GEM GEMIN4 GFPT1 GFRA1 GGA2 GGPS1 GINS2 GIT1 GJB2 GJB3 GLCCI1 GLDN GLRA3 GLUD1 GLUD2 GMNN GMPPA GNA11 GNA14 GNAQ GNAZ GNB1 GNE GNG4 GNPNAT1 GOLGA4 GOLGA8A GOLGA8S GOLGB1 GON4L GPC6 GPD2 GPER1 GPNMB GPR153 GPR37L1 GPR87 GPRC5A GPRIN1 GPRIN3 GPX2 GRAMD1A GRB7 GREB1L GRHL2 GRIK3 GSN GSTT1 GSTZ1 GUCY1A1 GUK1 GULP1 H1-3 H1-5 H2AC14 H2AC20 H2AC8 H2AJ H2AX H2BC13 H2BC14 H2BC18 H3C1 H3C10 H3C11 H3C12 H3C13 H3C14 H3C15 H3C3 H4C1 H4C3 H4C4 HACD2 HCAR1 HCFC1 HDAC3 HDHD3 HDLBP HEATR5A HECTD2 HELLS HELZ2 HERC5 HES1 HES4 HEXA HEY2 HHEX HIF1A HIPK2 HJURP HK1 HLA-A HLA-B HLA-F HMCN1 HMG20B HMGCLL1 HMGN3 HMMR HMOX1 HNRNPAB HNRNPH1 HNRNPLL HOMER3 HOXA13 HPDL HPGD HPS1 HRK HSP90AA1 HSP90AB1 HSPA12A HSPA1A HSPA1B HSPA6 HSPB8 HSPG2 HTR1D HTRA1 HUNK ICAM1 ID3 ID4 IER2 IER3 IER5 IER5L IFFO2 IFI27 IFI6 IFIT1 IFIT2 IFITM1 IFNAR1 IFNGR1 IFRD1 IFT80 IGBP1 IGF1R IGF2BP1 IGFBP3 IGSF1 IGSF3 IL4R IL6R INF2 INHBA INPP4B INPP5E INSR INSYN1 IRF1 IRF5 IRX5 ISG15 ISG20L2 ISOC1 ISYNA1 ITFG1 ITGA3 ITGA6 ITGB6 ITGB8 ITIH6 ITPK1 ITPR2 ITPRIPL2 JAG1 JAG2 JAK2 JCAD JMJD1C JUN JUNB JUND KANK2 KAZALD1 KCNG1 KCNG3 KCNJ3 KCNJ8 KCNK15 KCNK2 KCNK5 KCNN4 KCTD12 KDM4A KHDC4 KIAA0319 KIAA0319L KIDINS220 KIF11 KIF14 KIF1A KIF20A KIF21A KIF23 KIF5C KIFC3 KLC3 KLC4 KLF10 KLF13 KLF5 KLF6 KLF7 KLHL13 KLHL20 KLHL28 KLHL5 KLK11 KLK6 KPNA2 KRABD5 KREMEN2 KRT7 KRT80 KRT83 KTN1 KYNU L1CAM L3MBTL3 LAD1 LAMA3 LAMA5 LAMB1 LAMB3 LAMC1 LAMP3 LANCL2 LARGE1 LARGE2 LARP6 LARP7 LCN2 LCOR LCORL LCP1 LDHA LDHD LDLRAD4 LDLRAP1 LFNG LGALS1 LGR4 LHFPL2 LHX2 LIMA1 LIMD2 LIMK1 LIN7A LINGO1 LITAF LLGL1 LMBR1 LMBRD2 LMNB2 LMTK2 LNPEP LONRF2 LOXL1 LOXL2 LOXL3 LOXL4 LPCAT1 LRBA LRCH3 LRFN1 LRIG1 LRP6 LRP8 LRRC3 LRRC8A LRRCC1 LRRFIP2 LRRN2 LSR LTB4R2 LTBP1 LTN1 LUC7L3 LXN LY6D LY6E LYPD1 LYPLA1 LYSMD4 MACF1 MAFA MAFB MAFG MAGED1 MAGED2 MAGI1 MALL MALRD1 MAML2 MAN1C1 MANEAL MAP1A MAP1B MAP2 MAP2K6 MAP3K14 MAP4K3 MAP4K4 MAP7D1 MAPK1IP1L MAPK8IP2 MAPKAPK2 MARCHF6 MARCKSL1 MAT2B MB MBOAT7 MBTPS1 MCCC2 MCEE MCM10 MCM3 MCM4 MCM5 MCM6 MCM7 MDGA1 MDK MED22 MED23 MED28 MEIS1 MELK MELTF METTL16 METTL2A MEX3A MGAT4A MGLL MGP MIA3 MICAL2 MID1IP1 MID2 MIDN MINDY1 MIPEP MKI67 MKNK1 MLF1 MLPH MMADHC MMD MME MMP15 MOB3C MON2 MPP2 MPP3 MPP7 MPPED2 MPZL2 MRC2 MRFAP1 MRPL24 MRTO4 MSX1 MSX2 MT-CO1 MTERF4 MTHFD2 MTMR11 MXD1 MYB MYBBP1A MYBL1 MYBL2 MYC MYH14 MYH9 MYO1B MYO5C MYO9A MYORG MYPN N4BP3 NAB2 NABP1 NACC2 NANS NAPEPLD NAV1 NBAS NBN NBPF1 NBPF10 NBPF8 NBPF9 NCAM2 NCAPD2 NCAPG2 NCKAP5 NCLN NCOA4 NCOR1 NCOR2 NCR3LG1 NCS1 NDRG1 NDRG4 NECAB1 NECTIN1 NECTIN3 NEDD9 NEIL2 NEK7 NEMF NES NET1 NF2 NFKBIA NFKBIZ NFU1 NGEF NHERF1 NHP2 NIBAN1 NIBAN2 NIFK NIPAL2 NKD2 NKTR NKX3-1 NLK NMB NMD3 NNT NOC3L NOCT NOL6 NOLC1 NOP16 NOP56 NOS1AP NOTCH1 NOTCH3 NPDC1 NPHP3 NPR1 NPR3 NQO1 NR1D1 NR2F2 NR2F6 NR6A1 NRCAM NRIP1 NRP1 NSMAF NSMF NT5C2 NT5E NT5M NTN4 NUCB2 NUCLEOLIN NUFIP2 NUMA1 NUP153 NUSAP1 NXPH3 NXT1 OAS1 OAS3 OGA OGT OLFM1 OLFM2 ONECUT2 ORAI2 ORC1 ORMDL1 OSBPL7 OTUD1 OTULINL OVOL1 OXR1 OXTR P2RX2 P2RY2 P4HA1 P4HA2 PABPC4 PABPC4L PADI2 PADI3 PALLD PAN2 PAPSS1 PAPSS2 PARM1 PARP11 PARP12 PARP14 PARP6 PARP9 PATZ1 PBX1 PBX3 PCCA PCDH9 PCDHB12 PCDHB13 PCDHB14 PCDHB16 PCDHB9 PCDHGB1 PCK2 PCLO PCNX3 PCNX4 PCOLCE2 PCP2 PCSK1N PDCD11 PDCD6IP PDE3B PDE4C PDE4DIP PDE5A PDE7A PDE8A PDIA2 PDK3 PDLIM1 PDLIM7 PDPR PDXDC1 PDZD4 PFKFB3 PFKP PGAP3 PGM1 PGM2L1 PGM3 PGR PHACTR2 PHGDH PHKA2 PHLDA1 PHLDA2 PHLDB2 PHYKPL PIAS1 PIEZO1 PIGO PIK3CB PIK3R1 PIK3R3 PIM1 PIM3 PIMREG PIR PISD PITPNM1 PITPNM3 PJA2 PKD1L2 PKHD1L1 PKIB PKN1 PLAC1 PLAU PLCB3 PLCB4 PLCD3 PLCG1 PLCXD3 PLD1 PLEKHA2 PLEKHF2 PLEKHG1 PLEKHH2 PLEKHM2 PLEKHO1 PLIN2 PLK1 PLK3 PLOD3 PLP2 PLPP5 PLS1 PLXNA1 PLXNA4 PLXND1 PM20D2 PMAIP1 PMP22 PNISR PNMA1 PNP PNPLA8 POC1B PODXL POF1B POLD1 POLD2 POLR3GL POMGNT2 POP1 POPDC1 POTEF POTEG POTEI PPARG PPARGC1B PPFIBP1 PPIF PPIP5K2 PPM1G PPM1L PPP1R14B PPP1R15A PPP1R18 PPP1R3C PPP2R5A PPP6R1 PPRC1 PPWD1 PREX1 PRG4 PRICKLE2 PRKACA PRKCD PRKCE PRKCH PRKCI PRLR PRMT2IP PRMT5 PRNP PRODH PRPF3 PRPF6 PRR7 PRRG1 PRRX2 PRSS23 PRTFDC1 PRTG PRXL2A PSAP PSCA PSG9 PTBP3 PTEN PTGER3 PTGER4 PTGR1 PTPN13 PTPN14 PTPRK PTPRN2 PTPRS PUS1 PUS7 PXYLP1 PYGB PYGL PYGO1 PYROXD2 QKI QPCT QPRT RAB11FIP5 RAB15 RAB1B RAB2B RAB30 RAB31 RAB6B RABEP1 RABEP2 RABGAP1 RAI14 RALBP1 RAMP3 RANBP1 RANBP9 RAP1GAP2 RAP2B RAPGEF4 RARA RARG RASD1 RASGEF1A RASGRP1 RASSF2 RB1 RBBP4 RBL2 RBM38 RBM39 RBMS1 RC3H2 RCC1 RCN1 RCOR2 RELT REPIN1 RERG REST RFC2 RFTN1 RFX5 RGS11 RGS16 RGS19 RGS22 RHEB RHOB RHOBTB1 RHOD RHPN2 RICTOR RIMS2 RIMS4 RIPOR3 RLN1 RLN2 RMND1 RMND5A RND3 RNF114 RNF144B RNF145 RNF149 RNF150 RNF157 RNF185 RNF223 RNF224 RNF32 RNF44 ROBO1 ROCK1 RPL12 RPRD1A RPS6KA3 RRAGD RRM2 RRM2B RRN3 RRP1 RRS1 RSPRY1 RSRP1 RTL5 RTL6 RUFY2 RUNX2 RUSF1 RUVBL1 RYR1 S100A16 S100A8 S100A9 S1PR3 SACK1A SACK1D SACK1E SACK1H SACM1L SALL4 SAMD12 SAMD9 SAP30 SASH1 SAT1 SBK1 SBNO2 SCAMP1 SCAMP5 SCARA3 SCCPDH SCNN1A SCRIB SCRN1 SCUBE2 SDC1 SDC2 SDC3 SDK2 SEC31A SEC62 SECISBP2 SECISBP2L SEL1L3 SELENBP1 SELENOP SELL SEMA3B SEMA3C SEMA3D SEMA3F SEMA4C SEMA4F SEMA5A SEMA6B SENP7 SEPTIN3 SEPTIN6 SERPINB1 SERPINE1 SERPINE2 SERPINF1 SESN1 SETDB1 SFN SFXN2 SFXN5 SGCG SGK3 SGMS1 SGSM2 SGSM3 SH2B2 SH2D5 SH3BGRL2 SH3BP1 SH3BP2 SH3BP5 SH3GL3 SH3KBP1 SH3PXD2B SHB SHH SHISA2 SHMT2 SHROOM1 SIDT1 SIGLEC15 SIGMAR1 SIK1 SIPA1L1 SIPA1L2 SKA2 SKA3 SLC10A3 SLC12A2 SLC12A8 SLC16A1 SLC1A2 SLC22A4 SLC24A3 SLC25A10 SLC25A30 SLC26A2 SLC27A2 SLC28A3 SLC29A1 SLC29A4 SLC2A10 SLC2A6 SLC30A3 SLC30A5 SLC35A1 SLC35A5 SLC35C1 SLC35D2 SLC35E2B SLC35G1 SLC37A1 SLC38A1 SLC38A2 SLC39A6 SLC44A1 SLC46A1 SLC4A10 SLC4A3 SLC52A2 SLC6A3 SLC6A8 SLC7A2 SLC7A5 SLC9A1 SLC9A2 SLCO4C1 SLIT2 SLTM SMAD3 SMAD7 SMARCA1 SMARCA2 SMARCD3 SMIM14 SMIM7 SMKR1 SMOX SMS SMTNL2 SNED1 SNRNP200 SNTA1 SNX1 SNX10 SNX21 SNX24 SNX29 SOBP SOCS2 SORL1 SP140L SP6 SPAG7 SPAM1 SPART SPATA2 SPATS2 SPATS2L SPDEF SPECC1 SPEG SPG11 SPHK1 SPIDR SPIN4 SPNS2 SPOP SPOPL SPRED1 SPRY4 SPSB1 SPTAN1 SPTB SPTBN2 SPTSSA SPTSSB SQSTM1 SREK1 SRF SRI SRP54 SRSF2 SSBP4 ST3GAL2 ST6GALNAC2 ST6GALNAC4 ST8SIA6 STAG2 STAM2 STARD10 STARD13 STAT2 STAT4 STAT6 STC1 STC2 STEAP2 STEAP3 STEAP4 STK38 STON2 STRA6 STX11 STX17 STX1A SULF1 SUN1 SUN2 SURF2 SUSD6 SYCP2 SYNE1 SYNGR2 SYNPO2 SYPL1 SYT12 SYT17 SYTL1 SYTL4 SYTL5 TAGLN2 TAP2 TARS1 TBC1D24 TBC1D30 TBC1D9 TBCA TC2N TCAF1 TCAF2 TCEA2 TCEAL1 TCEAL3 TCEAL4 TCF3 TCOF1 TENT2 TENT4A TENT5A TEX14 TFAP2A TFAP2C TFE3 TFEB TFF1 TFF3 TFPI TFPT TGFB1 TGFB2 TGFBI TGFBR2 TGIF2 TGM2 TH THADA THAP6 THBD THBS1 THEM4 THOC2 THRB THSD4 TIA1 TICRR TIFA TIMP2 TIMP3 TINCR TJP1 TKT TLE2 TLE4 TM7SF2 TM9SF2 TMBIM1 TMBIM4 TMC4 TMCC1 TMED8 TMEM106B TMEM109 TMEM132A TMEM135 TMEM150C TMEM167A TMEM18 TMEM181 TMEM201 TMEM250 TMEM26 TMEM268 TMEM40 TMEM43 TMEM45B TMEM64 TMEM94 TMLHE TMOD2 TMPRSS2 TMPRSS4 TMPRSS6 TMSB4X TNFAIP2 TNFAIP3 TNFAIP8 TNFRSF10A TNFRSF11B TNFRSF12A TNFRSF21 TNFSF10 TNIK TNNT1 TNRC18 TNS1 TNS3 TOM1L1 TOMM40 TOP2A TOP2B TP53INP1 TP63 TPBG TPK1 TPM3 TPR TPX2 TRAF3 TRAF4 TRAK1 TRANK1 TRAPPC6A TRAPPC8 TRIB1 TRIB2 TRIM13 TRIM14 TRIM16 TRIM2 TRIM29 TRIM3 TRIM4 TRIM45 TRIM47 TRIM59 TRIM7 TRIP13 TRIQK TRPM7 TRPS1 TRPV3 TSC22D2 TSC22D3 TSEN54 TSKU TSPAN13 TSPAN14 TSPAN15 TSPAN5 TSPAN9 TSPYL1 TSTD2 TTC14 TTC3 TTC39A TTC6 TTC9 TTLL12 TTLL7 TUBA1A TUBA1B TUBA1C TUBA4A TUBB TUBB2A TUBB2B TUBB3 TUBB4B TUBB6 TUBE1 TUG1 TWSG1 TXNIP TXNRD1 TYRO3 UACA UBA5 UBE2C UBE2D1 UBE2QL1 UBE2S UBE2T UBL3 UBP1 UBQLN4 UFC1 UGCG UGDH UGP2 UGT1A6 UGT1A7 UGT2B15 UGT2B17 UHRF1 ULK1 UNC13B UNC13D UNC5A UPP1 URB2 USO1 USP16 USP25 USP34 USP46 USP51 UTRN VANGL1 VASH1 VASN VAT1 VCAN VDR VEGFA VGF VIPAS39 VPS13B VPS36 VPS50 WASHC2A WASHC2C WASL WBP1 WDFY3 WDR1 WDR19 WDR3 WDR43 WDR5 WDR77 WIPF1 WIPI1 WLS WNT2B WNT4 WNT5A WNT7B WWC1 WWOX XBP1 XXYLT1 YAP1 YARS1 YIPF1 YPEL1 ZBTB21 ZBTB4 ZBTB41 ZBTB46 ZC3H12A ZDHHC17 ZFP14 ZFP30 ZFP36 ZFP36L1 ZFP36L2 ZFPL1 ZFYVE16 ZFYVE21 ZFYVE9 ZG16B ZHX2 ZMYND11 ZNF142 ZNF185 ZNF224 ZNF226 ZNF24 ZNF248 ZNF254 ZNF268 ZNF277 ZNF28 ZNF322 ZNF33B ZNF440 ZNF483 ZNF493 ZNF506 ZNF512B ZNF518A ZNF585B ZNF630 ZNF701 ZNF704 ZNF708 ZNF736 ZNF75D ZNF780A ZNF804B ZNF816 ZNF827 ZNF83 ZNF91 ZNFX1 ZNRF3 ZSWIM5 ZWILCH ZYG11A ZYX
Column: aav5590_Table_S4.xlsx-Diff_Exp_EPZ_6d-Table_S4B_Differentially_expressed_transcripts_in_MCF7_cells_following_EPZ_treatment_6_days
Caption: http://advances.sciencemag.org/cgi/content/full/5/2/eaav5590/DC1

Paper: PMC6365116 (part 1 of 4)
